Source: Rummagene, which extracts columns of genes from supplementary tables. Genes are given as human symbols even where the study used another organism, and not in the table's order.

Genes (5): BUB1B, AURKB, TTK, NUSAP1, KIF11
Column: mmc5.docx-0-Gene_name

Paper: PMC11585723
